Source: Rummagene, which extracts columns of genes from supplementary tables. Genes are given as human symbols even where the study used another organism, and not in the table's order.

Genes (6): ABCG2, KRT5, MMP2, CDH1, HPRT1, NES
Column: 41388_2018_144_MOESM1_ESM.docx-2-Gene
Caption: or axon guidance were activated specifically in SUIT-2-3P cells (Fig. 4c, see Supplementary Table **S1**)  Supplementary information and Tables

Paper: PMC5966364
